Paper: PMC12318047
Gene lists read by software from the paper's tables and supplementary files (Rummagene). Names were converted to human gene symbols, whatever the organism studied; row order is not kept.

Column: 41467_2025_Article_62429.nxml-Table_1-Gene_symbol; 41467_2025_Article_62429.nxml-Table_2-Gene; 41467_2025_62429_MOESM1_ESM.pdf-17-Gene_symbol; 41467_2025_62429_MOESM3_ESM.xlsx-Supplementary_Data_1-Gene_ID; 41467_2025_62429_MOESM3_ESM.xlsx-Supplementary_Data_1-Gene_symbol
Genes (8): ZNF136, KLC1, BSCL2, ZMYND11, PCLO, SLC6A1, CGREF1, STAG1

Column: 41467_2025_62429_MOESM1_ESM.pdf-6-Single_gene_RCV_enrichment_statistics; 41467_2025_62429_MOESM6_ESM.pdf-3-Single_gene_RCV_enrichment_statistics
Genes (5): TAOK2, C22orf39, NRXN1, UBXN7, LIMK1

Column: 41467_2025_62429_MOESM1_ESM.pdf-9-Gene_symbol
Genes (12): XPO7, SRRM2, TRIO, CUL1, AKAP11, RB1CC1, SETD1A, HERC1, SP4, GRIN2A, GRIA3, CACNA1G
